Gene lists read by software from the paper's tables and supplementary files (Rummagene). Names were converted to human gene symbols, whatever the organism studied; row order is not kept.

Genes (11): SUGP1, HSPA9, ZFYVE21, PCCB, STAB1, STAG1, MAD1L1, TMEM219, PRR12, MSL2, NT5C2
Column: 41398_2025_Article_3305.nxml-Table_1-Nearest_Gene

Genes (190): AGO3, SNX19, CREB3L1, SPHKAP, SMG6, TBC1D13, SPATS2L, KMT5A, EVI5, MARK3, HSPA9, NFIX, CDKL1, KIF20B, ANKFY1, CENPA, STAT6, STAG1, KCNN3, POFUT3, PLEKHO1, SP1, MFAP3, UHRF2, REEP2, DNAH1, SGCD, DNAJC5G, MYCL, PPP2R3A, ZC3H7B, SPG7, TNFAIP8, EDEM3, U2SURP, RUSC2, EDEM2, SUGP1, CNNM2, ANKRD27, ETV6, HVCN1, TOM1L1, FRMD5, CILP2, SOX5, PCNX3, NEUROD2, MEI1, AFF1, NRXN1, TSPAN2, TBC1D5, TAMM41, IFT172, KDM4C, XRN2, SP4, EGR2, ZCCHC14, PCCB, RTN4, ACYP2, SLC12A8, TBC1D14, TCHP, SNN, LRP1, DNAJC11, KDM4B, VRK2, WSCD2, FANCA, ALG12, VIT, ZFAND2B, RPAIN, UBE2Z, F2, ZNF19, RAI1, ACTG1, RFT1, ABCB1, TRPS1, WNT3, TADA1, ZNF638, RUFY1, ZNF365, ATOSA, ST3GAL3, CBX6, MTFP1, SLC60A2, NCAPH, DNER, RAP1A, FOXO3, ZFYVE21, DPYD, DNAJA3, SMLR1, PCNX1, HECW2, ACE, SLC9A1, TTC28, INHBC, CERT1, NFYC, CNTN2, PROX1, ADGRB3, TSNARE1, ASIC1, MSRA, MAPK10, KLHL3, NFATC3, IL17REL, MAD1L1, RPS13, ZDHHC8, ARPP19, SHANK2, CNOT1, TMEM219, KANSL1, RNF111, FOXN2, CXCR5, DLG4, KLHL20, MACF1, LRMDA, CGREF1, DOLPP1, FBXW4, RBMS3, HMGA2, ANKRD23, ASCL1, GAS2L3, THRB, VPS8, WNT2B, WDR82, SPINK8, HEATR5B, CACNB2, FXR1, PRSS35, ADAM22, SYN2, YWHAE, PAG1, ZNF536, RASGRF1, ADGRV1, ZAN, ARFGEF2, NT5C2, TRIM33, LLGL1, UBXN2B, STAM2, TLE4, CFH, EIF2S2, PRR12, PTPRT, ARL15, MRPS33, B3GAT1, REEP3, KCNAB3, ANKS1B, KDM4A, RIMS1, AKT3, INPP4B, CHD7, SGCZ, MAP3K20, CREB1, MLF2, MLXIP, TRANK1, FOXP1
Column: 41398_2025_3305_MOESM2_ESM.xlsx-Table_S3-Unnamed_5

Genes (76): CACNA1I, SCML4, SLC9B2, SGCD, NRXN1, MAPK3, PCCB, SPHKAP, DPYD, LIN28B, FOXN2, MAPT, ZNF365, KLHL3, DCP1A, SREBF2, DLG4, ACYP2, UBAP2, HMGA2, NPTXR, DUS2, RFTN2, KLHL29, NT5C2, XDH, CENPA, SND1, DNAJC5G, PLCL2, SCAF1, GATAD2A, MEF2C, ZFYVE21, CYTH3, ETF1, NAB2, NBAS, CDKL1, RAI1, LIMA1, WDR76, ZAN, MPHOSPH9, ST7L, SP1, TTBK1, HYDIN, DCST2, BCL11B, R3HDM2, TTC28, FPGS, SLAIN1, PP2D1, CCDC117, LLGL1, DPEP1, FAM227B, RNF215, ETV6, CACNA2D2, IFT172, FAM114A2, MYO19, STAG1, EXTL2, FUT2, BANK1, FOXO6, CREB1, LSM1, STAB1, DCAF12, ANK3, CDIP1
Column: 41398_2025_3305_MOESM2_ESM.xlsx-Table_S4-Unnamed_5

Genes (31): FMNL2, PLCL2, EDEM2, MSL2, BARHL2, HSPD1, ABCB1, BCL11B, RBMS3, DCAF12, LGSN, GID4, OASL, SGCD, NUP88, ZC3H7B, ABCB9, RERE, ANKRD11, LIN28B, CACNA1I, MAD1L1, CHD3, TCF4, SCML4, ARID1B, DPYSL5, AFF1, KANSL1, HSCB, UBE2Z
Column: 41398_2025_3305_MOESM2_ESM.xlsx-Table_S5-Unnamed_5

Genes (345): HSPE1-MOB4, EDEM2, STRC, SLC7A6, ACE, ZDHHC8, JMJD1C, KDM4B, MACF1, LIMA1, PSMG1, MAP3K20, METTL15, RETREG2, PLCD3, BAP1, ZNF276, OGA, C1QTNF4, CCDC188, ELL3, CRELD2, SANBR, MAP3K12, GFI1, PRR12, WDR82, ACYP2, ACBD4, SIPA1, EDEM3, CENPA, TRIP12, RPL13, PSMB10, ARHGAP1, HOXB2, MLF2, ZBTB7B, ARFGEF2, CABP1, ALG12, EDC4, TCHP, VIT, CDC20, OGFOD2, PLA2G15, HYI, DEMA1, SPOUT1, TRPC4AP, IER5L, CXCR5, ZCCHC7, NFATC3, NRBP1, MUSTN1, GPD1, ANKRD13A, CORO7, ARL6IP4, GATAD2A, VPS9D1, RAI1, PPP1R1B, GTF3C3, PDIA3, TTC28, PIK3C2A, ANKFY1, ZNF638, SGCZ, BAZ2B, MAD1L1, TRIM33, STARD3, MARCHF7, LY75-CD302, SFMBT1, PTPRJ, FIBP, FOXO3, GIP, SACK1D, RPS13, MED8, CSE1L, NUTF2, NUCB2, CDIP1, SLC12A4, KDM4A, TMEM219, STIMATE-MUSTN1, PRRG2, PCNX3, ITPRIPL1, ABCB9, PMVK, HSD17B4, CADM2, R3HDM2, NDUFA13, TRAF3IP2, DSTYK, ADGRB3, HECW2, KIF20B, RBMS3, XRN2, PTPMT1, SAXO2, CCDC157, SMG6, STAM2, SF3A1, INO80E, TLE4, ZNF536, KMT5A, AFF1, RBM26, NCAPH, PTPA, HOXB3, MPHOSPH9, CELF1, CCDC92, ANKS1B, DPYD, NOSIP, AMHR2, ST3GAL3, CNPPD1, DESI1, MINDY2, SPG7, RILPL2, TBC1D5, TSPYL6, USP34, ZNF408, HSPD1, CAPZA1, PGAP3, RBKS, NRN1L, DUS2, CASTOR1, NFYC, REV3L, COPG1, ARMH3, ZFPM2, TARBP2, PNMT, AKIRIN1, SRR, TSNAXIP1, BABAM2, CGREF1, TBC1D14, PFKFB2, SERF2, ARPP19, LRP4, SKAP1, ATF7-NPFF, TTC14, TMEM243, STXBP4, CHD3, DMTF1, PMM1, PPP1R16B, MYH7B, ITIH4, SMARCD1, RTN4, MARK3, ADAMTS7, PBXIP1, TAOK2, B3GAT1, GLYCTK, HIRIP3, MAP3K11, SUGP1, C12orf76, ADGRV1, XRCC6, ADPRS, RABEP1, ATOSA, FAM114A2, GCKR, EGR2, UBE2Z, ZNF365, MTRFR, TMEM214, FAM180B, NEUROD2, ARL15, PPP1R13B, PSKH1, SP1, SP4, PANK1, ABCB1, ZBTB37, C16orf86, CCDC150, CNOT1, EFL1, SPHKAP, CHST2, DNAH10, COL8A2, TTLL6, SNX8, TBC1D10A, KYAT1, CTRL, RNF111, INPP4B, NEGR1, MRPL33, LY75, FNBP4, CILP2, ENDOG, ZNF513, BRWD1, CKMT1A, SLC23A3, SLC16A10, NDUFS3, PTPRT, CKAP5, RC3H1, NPFF, MYCL, SETD6, HSPE1, CFAP184, NUP88, HMCES, SLTM, WSCD2, MOV10, H1-10, FOSL1, LCAT, ACD, UBXN2B, RUSC2, EIF3B, U2SURP, PITPNM2, PCNX1, FNDC4, ASIC1, BDNF, YOD1, TEKT2, CARMIL2, SGCD, CPEB1, SLC35F6, LRRC43, MFAP3, TADA2B, MSL2, CRAT, CSTPP1, RNF215, FOXN2, ILDR2, NDFIP2, TCAP, ZZEF1, XPO1, NRXN1, SF3B1, MAPRE3, CTSW, DNAH1, THAP11, MTFP1, COX14, EML6, RABGAP1L, RALY, DOC2A, TRIT1, FOXP1, ATF7, GIT2, THRB, ANKRD44, PTPRF, CENPT, CCDC85B, SNX17, OST4, KHK, ZC3H7B, PARD6A, STIMATE, KCNAB3, SZT2, REEP3, IFT172, CYP19A1, HSPA9, SP7, DNAJA3, ELOVL1, KCNN3, EMILIN1, PAG1, EIF2B4, FANCL, REEP2, VRK2, DGCR8, AGBL5, ENKD1, KDM3B, PPM1M, HEXIM1, CLIP1, SEC14L2, KLC1, CACNB4, LRMDA, YJEFN3, RANBP10, BCL9L, NDRG4, CERS5, PPM1G, TRANK1
Column: 41398_2025_3305_MOESM2_ESM.xlsx-Table_S7-Table_S7_Genes_mapped_to_lead_SNPs_jointly_associated_with_SHBG_and_schizophrenia_at_conjFDR_0_05

Genes (342): RANBP10, CCDC85B, LCAT, PANK1, OGA, NUCB2, CTRL, ARMH3, CACNB4, REEP2, MTRFR, FAM114A2, PSMG1, PPM1G, CCDC92, IER5L, ADGRV1, YJEFN3, PTPRJ, SEC14L2, LY75, OST4, ENKD1, SLC23A3, LRRC43, ZNF365, ITIH4, NEUROD2, PITPNM2, AMHR2, EIF2B4, ADAMTS7, CASTOR1, PGAP3, DSTYK, GIP, EDEM3, R3HDM2, TCAP, SPG7, DNAJA3, STAM2, REV3L, ARPP19, CGREF1, ZZEF1, XPO1, CXCR5, TTC14, GATAD2A, AKIRIN1, ILDR2, RPS13, PBXIP1, PTPRF, TMEM219, GTF3C3, RABEP1, UBE2Z, FANCL, PFKFB2, ANKFY1, RUSC2, RTN4, CTSW, PCNX1, MAD1L1, FOXO3, TADA2B, EML6, STXBP4, ATF7, SLC7A6, FAM180B, PNMT, CYP19A1, BCL9L, REEP3, ZCCHC7, TTLL6, STRC, AFF1, MAP3K12, PMVK, SKAP1, ANKRD44, ACE, PCNX3, ZDHHC8, PPP1R13B, MYCL, RBM26, MINDY2, KMT5A, CENPT, RNF111, PLCD3, THRB, ABCB9, LRP4, YOD1, MPHOSPH9, PTPMT1, ARHGAP1, PAG1, H1-10, MFAP3, C12orf76, EDC4, ALG12, ANKS1B, SIPA1, SUGP1, SF3B1, NPFF, MTFP1, TBC1D10A, SZT2, CENPA, DOC2A, CORO7, OGFOD2, HOXB2, RETREG2, NFATC3, CKMT1A, CNOT1, ANKRD13A, TSPYL6, MUSTN1, TTC28, STARD3, PPP1R1B, VIT, PARD6A, KCNAB3, PPP1R16B, ELL3, ARL6IP4, SMG6, SERF2, TARBP2, CFAP184, EGR2, ZBTB7B, SLC16A10, BDNF, KDM4A, PTPA, CADM2, CARMIL2, ST3GAL3, C1QTNF4, LRMDA, HMCES, ADGRB3, FNDC4, PSKH1, ADPRS, LY75-CD302, FNBP4, SF3A1, GLYCTK, CPEB1, MED8, ACBD4, CNPPD1, ASIC1, GFI1, NFYC, SNX8, ZFPM2, KDM3B, KIF20B, BAP1, NOSIP, GCKR, MAPRE3, SLC35F6, DEMA1, HOXB3, XRCC6, EDEM2, TRANK1, NDUFS3, DUS2, ARL15, CCDC157, KCNN3, MARK3, DPYD, THAP11, PRRG2, SP7, B3GAT1, RPL13, DNAH10, TMEM214, MRPL33, JMJD1C, HSPE1, CABP1, SETD6, GIT2, CLIP1, PPM1M, SPHKAP, SLTM, RAI1, TRPC4AP, ZNF536, TAOK2, EIF3B, TBC1D5, HECW2, ABCB1, FIBP, XRN2, PDIA3, STIMATE, MAP3K11, WDR82, TCHP, TLE4, TRIP12, PMM1, CHST2, RBMS3, HSPE1-MOB4, METTL15, SGCD, TSNAXIP1, ZC3H7B, ITPRIPL1, NDUFA13, SPOUT1, NCAPH, NRBP1, SNX17, HYI, CCDC150, MYH7B, RILPL2, CSTPP1, CAPZA1, SANBR, CELF1, SGCZ, KYAT1, HSPA9, USP34, MAP3K20, BAZ2B, CRELD2, DGCR8, COL8A2, CRAT, EMILIN1, PSMB10, CDC20, TRIT1, C16orf86, IFT172, CERS5, ACD, DMTF1, BABAM2, CKAP5, MSL2, MACF1, UBXN2B, PTPRT, SAXO2, COX14, FOSL1, COPG1, MOV10, NRXN1, ELOVL1, FOXP1, TRAF3IP2, FOXN2, AGBL5, SP4, MLF2, SFMBT1, NDRG4, PLA2G15, ZNF513, KHK, KDM4B, ZNF276, CSE1L, NDFIP2, INPP4B, RABGAP1L, GPD1, HSD17B4, TRIM33, SRR, RC3H1, TBC1D14, SLC12A4, NUP88, RNF215, VPS9D1, SMARCD1, HSPD1, CDIP1, HIRIP3, ATOSA, CHD3, TMEM243, ZNF408, BRWD1, ZNF638, NUTF2, U2SURP, VRK2, PRR12, LIMA1, DNAH1, ACYP2, SACK1D, KLC1, ARFGEF2, STIMATE-MUSTN1, TEKT2, RBKS, INO80E, WSCD2, HEXIM1, PIK3C2A, NRN1L, ZBTB37, CILP2, SP1, ENDOG, NEGR1, RALY, DESI1, CCDC39
Column: 41398_2025_3305_MOESM2_ESM.xlsx-Table_S7-Unnamed_1

Genes (342): VRK2, FNDC3A, PTPRT, CTRL, CILP2, ATF7, CRELD2, SLC12A4, BABAM2, GPD1, SZT2, EDEM2, NOSIP, RPL13, SF3A1, PRRG2, NRXN1, NRBP1, SACK1D, ADGRB3, CCDC85B, HOXB3, SP7, HOXB2, SFMBT1, NUP88, FAM180B, SGCD, ASIC1, SERF2, NFYC, AKIRIN1, SIPA1, NDFIP2, GIT2, HSD17B4, RBMS3, ARL15, DSTYK, TADA2B, RALY, UBXN2B, GLYCTK, SLTM, HIRIP3, STARD3, MAPRE3, PMM1, XPO1, FAM114A2, TCAP, RNF111, KHK, CDC20, FNDC4, TCHP, ATOSA, XRCC6, REV3L, PSMB10, ACD, TBC1D10A, ANKS1B, CFAP184, PTPRJ, CHD3, SLC16A10, DMTF1, ABCB9, ST3GAL3, ZBTB37, FANCL, CCDC157, SEC14L2, BCL9L, MAD1L1, GFI1, METTL15, MRPL33, RNF215, HSPE1, HEXIM1, ELOVL1, KDM4A, MAP3K12, USP34, TMEM214, COL8A2, STIMATE-MUSTN1, LY75, TSPYL6, STRC, VIT, ZNF365, SNX8, ZNF513, ARL6IP4, RBKS, INO80E, EMILIN1, COPG1, SPHKAP, RPS13, PAG1, REEP3, NRN1L, B3GAT1, TLE4, MINDY2, KLC1, GIP, C16orf86, LIMA1, MSL2, ANKRD13A, SMARCD1, NCAPH, CASTOR1, PITPNM2, SF3B1, HYI, TRIP12, CERS5, MAP3K11, OST4, INPP4B, FOSL1, ANKFY1, ITPRIPL1, ANKRD44, ZC3H7B, NFATC3, MPHOSPH9, ZNF536, TRANK1, XRN2, ARFGEF2, H1-10, CENPT, HSPD1, PPP1R1B, OGFOD2, CORO7, PPP1R13B, TARBP2, CCDC39, FNBP4, EML6, CRAT, CSE1L, ACYP2, LRP4, SUGP1, YJEFN3, DNAH1, STXBP4, RETREG2, DUS2, ADGRV1, TRAF3IP2, ITIH4, FOXP1, PPM1M, SRR, PPP1R16B, MYH7B, SP4, ACBD4, PCNX3, RABGAP1L, MACF1, LRRC43, HECW2, TBC1D5, HMCES, REEP2, PCNX1, BAP1, TMEM243, R3HDM2, ADPRS, BDNF, CNPPD1, ELL3, ABCB1, TTC28, YOD1, STAM2, FOXO3, TRPC4AP, BRWD1, SNX17, PMVK, NDRG4, RTN4, LRMDA, CLIP1, PPM1G, CARMIL2, SANBR, SP1, SKAP1, PTPRF, TTLL6, TRIT1, PTPMT1, PDIA3, NDUFA13, EDC4, ZCCHC7, SPOUT1, JMJD1C, U2SURP, CTSW, CSTPP1, RABEP1, ILDR2, TSNAXIP1, KCNN3, MFAP3, CYP19A1, PLCD3, ZBTB7B, ACE, PIK3C2A, EIF3B, ALG12, KDM3B, SLC35F6, CCDC150, CAPZA1, ZFPM2, ZNF408, AGBL5, MTFP1, MOV10, NUCB2, ENDOG, VPS9D1, EGR2, DPYD, PBXIP1, KIF20B, RBM26, TBC1D14, IFT172, STIMATE, ADAMTS7, ZNF638, DEMA1, AFF1, NEGR1, ZZEF1, CELF1, KYAT1, TRIM33, THAP11, DNAH10, HSPE1-MOB4, FOXN2, PSKH1, PANK1, TEKT2, SMG6, DESI1, CXCR5, MTRFR, MARK3, WDR82, MED8, THRB, SETD6, NDUFS3, RAI1, EDEM3, MUSTN1, LCAT, C1QTNF4, PRR12, ENKD1, IER5L, DNAJA3, ZNF276, PARD6A, ARMH3, ARHGAP1, KDM4B, COX14, EIF2B4, CCDC92, RUSC2, GTF3C3, PTPA, NUTF2, RANBP10, CGREF1, CHST2, PSMG1, GCKR, SPG7, UBE2Z, DOC2A, LY75-CD302, PGAP3, CPEB1, PFKFB2, DGCR8, MYCL, CKAP5, FIBP, GATAD2A, BAZ2B, CDIP1, SAXO2, CNOT1, MLF2, PNMT, CENPA, NPFF, C12orf76, AMHR2, ZDHHC8, WSCD2, NEUROD2, CKMT1A, RILPL2, SGCZ, ARPP19, OGA, KMT5A, RC3H1, TTC14, PLA2G15, SLC7A6, CADM2, HSPA9, CABP1, CACNB4, SLC23A3, TAOK2, TMEM219, KCNAB3
Column: 41398_2025_3305_MOESM2_ESM.xlsx-Table_S7-Unnamed_8

Genes (207): ABCB9, PRSS3, BABAM2, MTFP1, ANKRD44, SEC14L2, EIF2B4, STIMATE-MUSTN1, NSF, GCKR, SERF2, MAP1A, ZBTB7B, TMEM219, FAM114A2, CKMT1A, SNX17, ITIH3, RASIP1, PLA2G15, CRHR1, FUT2, ELL3, ASIC1, EDC4, ANK3, APH1A, SP7, RPL13A, CISD2, ST7L, MAMSTR, TARBP2, PTPMT1, CDK2AP1, LRRC37A2, PRMT1, MAPK3, CKMT1B, SLC23A3, MFAP3, UBE2D3, NEK4, FNDC4, NT5C2, RAB5A, PHETA2, CNPPD1, WDR76, CASTOR1, SND1, DMTF1, ARL17B, HYAL2, SUGP1, LCAT, LRRC4, SLC7A6, SPPL2C, CNNM2, RETREG2, PABPC4, DCST2, ASF1A, PSMB10, CILP2, ATF7-NPFF, MTRFR, NAGA, NT5DC2, DPYD, LIMA1, TUBGCP4, PLEKHM1, EP300, PDIA3, ACYP2, AMHR2, REEP3, GLT8D1, HSPD1, STIMATE, GPD1, RPS11, KLHL29, TOM1L2, STAB1, GPR75, NRBP1, CA14, SLC12A4, SERINC4, RAI1, NDUFS3, DUS2, NRN1L, PSKH1, PLPP5, GALK2, PPM1G, AS3MT, KLC1, WNT3, SF3A1, CTRL, PPP1R13B, PTPRJ, PLCL1, CORO7, WBP2NL, ITIH1, YJEFN3, CELF1, CDIP1, ATF7, UBXN2A, GDPD3, MCM9, ATAD2B, OGFOD2, UQCC5, SPCS1, MOB4, NUTF2, TUSC2, RERE, WNT2B, TP53BP1, C1QTNF4, KANSL1, ZNRF3, MFAP1, FAM180B, DEMA1, CYTH3, HYPK, PKD2L2, COPS2, WBP1L, SP1, MPHOSPH9, MEF2C, USP34, SGMS2, PBRM1, DDHD2, RASSF1, NPFF, NBAS, BCL2L12, SANBR, STH, TBC1D10A, PPIP5K1, MAP3K12, NPTXR, PACSIN3, FOXO6, BCL11B, ZNF513, SERPING1, SLC9B2, MRPL33, SLC9B1, XBP1, MYOT, NDUFA13, FLT3LG, TRAF3IP2, GATAD2A, IFT172, RNF215, HYDIN, CAPZA1, STRC, PSME4, CERS5, SGCD, CATSPER2, ARL6IP4, TMEM243, MAPT, DNAJA3, COX14, CACNA2D2, ARHGAP27, EFHB, CCDC157, HSPE1-MOB4, UBE2R2, FNBP4, SMDT1, NSD3, PITPNM2, BMP8A, SMARCD1, NFATC3, LIN28B, BANK1, RBKS, XPO1, ARL17A, DNAH1, BDNF, SLAIN1, FAM184A, CCDC117
Column: 41398_2025_3305_MOESM2_ESM.xlsx-Table_S8-Table_S8_Genes_mapped_to_lead_SNPs_jointly_associated_with_total_testosterone_and_schizophrenia_at_conjFDR_0_05

Genes (212): HYDIN, YJEFN3, CDK2AP1, PABPC4, IFT172, DDHD2, PIGW, SERPING1, PACSIN3, STIMATE, MAP1A, MPHOSPH9, SNX17, STIMATE-MUSTN1, CELF1, PHETA2, WBP1L, ASIC1, CYTH3, SP1, CRHR1, STAB1, EP300, RNF215, NT5DC2, TMEM219, TRAF3IP2, UBE2D3, CILP2, MYO19, WNT3, ITIH3, ZNF513, EIF2B4, GCKR, LIMA1, RPS11, CORO7, SERF2, DNAH1, FUT2, CNNM2, WDR76, BDNF, GDPD3, SGMS2, CAPZA1, ZBTB7B, LRRC37A2, ELL3, SF3A1, BABAM2, CCDC157, MYOT, ANK3, APH1A, GPD1, LCAT, SUGP1, SERINC4, NFATC3, ASB3, STRC, CTRL, CA14, PRMT1, TMEM243, WBP2NL, MAPK3, XBP1, RERE, SANBR, TOM1L2, RAI1, C1QTNF4, BCL2L12, PDIA3, FLT3LG, CATSPER2, LRRC4, PLA2G15, OGFOD2, DMTF1, GATAD2A, ST7L, DPYD, ARL6IP4, SLC7A6, ZNHIT3, WNT2B, HSPD1, NPTXR, PPIP5K1, NEK4, EDC4, MFAP3, CNPPD1, NRBP1, MCM9, MOB4, FAM180B, UBXN2A, CCDC117, FOXO6, PRSS3, NDUFS3, RPL13A, MAMSTR, KLC1, COX14, ITIH1, PPP1R13B, DCST2, PLEKHM1, SLAIN1, PBRM1, SPCS1, MRPL33, CKMT1B, COPS2, SND1, TBC1D10A, SLC12A4, AMHR2, USP34, TARBP2, PPM1G, RASSF1, ARHGAP27, ARL17A, RASIP1, GALK2, MTRFR, SMDT1, CKMT1A, UQCC5, PSMB10, SLC9B2, FNBP4, PTPRJ, MFAP1, PKD2L2, CACNA2D2, KANSL1, FNDC4, PTPMT1, PLPP5, KLHL29, SP7, GGNBP2, HSPE1-MOB4, RBKS, TP53BP1, REEP3, XPO1, NPFF, SLC23A3, CDIP1, FAM184A, NDUFA13, NAGA, ACYP2, EFHB, NRN1L, NT5C2, UBE2R2, MTFP1, LIN28B, TUBGCP4, GLT8D1, MAP3K12, SMARCD1, PITPNM2, PLCL1, HYAL2, ANKRD44, RAB5A, ATAD2B, GPR75, BCL11B, MEF2C, CISD2, SEC14L2, SGCD, STH, NBAS, BANK1, ZNRF3, NSF, ARL17B, AS3MT, CASTOR1, NSD3, TUSC2, PSKH1, CERS5, SLC9B1, NUTF2, DEMA1, HYPK, DNAJA3, MAPT, ASF1A, SPPL2C, BMP8A, DUS2, ABCB9, ATF7, PSME4, RETREG2, FAM114A2, GPR75-ASB3
Column: 41398_2025_3305_MOESM2_ESM.xlsx-Table_S8-Unnamed_1

Genes (212): PSKH1, NT5C2, KLC1, MPHOSPH9, PLPP5, STIMATE-MUSTN1, PBRM1, PRMT1, MEF2C, NPFF, CKMT1A, FNDC4, SERINC4, STH, TARBP2, MYOT, SPPL2C, COPS2, SANBR, FLT3LG, DMTF1, PITPNM2, DEMA1, NSD3, TRAF3IP2, STRC, RASSF1, FAM180B, BANK1, PLA2G15, NRN1L, KLHL29, KANSL1, PRSS3, SMDT1, ZNRF3, XPO1, GGNBP2, STAB1, ST7L, ABCB9, GPR75, HYDIN, CILP2, SND1, CYTH3, NDUFA13, BCL2L12, LCAT, CAPZA1, MTFP1, WDR76, CASTOR1, UQCC5, USP34, SUGP1, AMHR2, TMEM243, HSPD1, PTPRJ, WNT2B, MAMSTR, SP7, C1QTNF4, BMP8A, GPR75-ASB3, RPS11, IFT172, CCDC157, RAI1, ARL17A, SP1, NT5DC2, SGCD, FOXO6, TUBGCP4, CORO7, BCL11B, PACSIN3, GATAD2A, NRBP1, SF3A1, OGFOD2, DUS2, ASF1A, NEK4, PDIA3, GALK2, PIGW, CISD2, PKD2L2, FNDC3A, APH1A, ZBTB7B, MAP3K12, SLC23A3, BABAM2, CDK2AP1, SPCS1, ASIC1, TP53BP1, CNPPD1, NPTXR, PSMB10, WBP1L, ELL3, ZNHIT3, SLC9B2, BDNF, SNX17, UBXN2A, REEP3, NFATC3, LRRC4, ARHGAP27, WNT3, EP300, MAPT, TMEM219, CTRL, UBE2D3, GDPD3, GLT8D1, GCKR, SLC9B1, FNBP4, MYO19, EIF2B4, TUSC2, SEC14L2, CERS5, CELF1, CKMT1B, PLEKHM1, NAGA, DNAJA3, SLC7A6, PPIP5K1, MOB4, SMARCD1, NDUFS3, DDHD2, ZNF513, YJEFN3, MCM9, RAB5A, SLC12A4, STIMATE, NBAS, SERF2, CATSPER2, EFHB, ANK3, PTPMT1, DCST2, SLAIN1, NSF, GPD1, CNNM2, TBC1D10A, HSPE1-MOB4, RERE, PLCL1, FAM114A2, PHETA2, EDC4, MFAP3, ARL6IP4, LIMA1, RASIP1, ITIH1, PSME4, RPL13A, DPYD, PABPC4, RNF215, CACNA2D2, CA14, TOM1L2, ANKRD44, CRHR1, LRRC37A2, LIN28B, XBP1, FUT2, CCDC117, NUTF2, COX14, ATAD2B, ITIH3, PPP1R13B, RETREG2, MRPL33, UBE2R2, ATF7, HYAL2, AS3MT, HYPK, FAM184A, CDIP1, MTRFR, ACYP2, MFAP1, DNAH1, SGMS2, PPM1G, WBP2NL, SERPING1, MAP1A, MAPK3, RBKS, ARL17B
Column: 41398_2025_3305_MOESM2_ESM.xlsx-Table_S8-Unnamed_8

Genes (80): CHEK2, KHK, THUMPD3, UBE2Z, MSL2, ATPAF2, NSF, ABCB9, PLCL1, TOM1L2, MAPRE3, RERE, RILPL2, WNT3, SAXO2, MOB4, SRGAP3, HNF1A, NUP88, BARHL2, HSCB, HSPE1-MOB4, ARL6IP4, ARID1B, CRHR1, FAM184A, EDEM2, STH, ZNF536, MAD1L1, HSPD1, DPYSL5, MYO15A, TCF4, ARL17A, RBMS3, AGBL5, RABEP1, ZC3H7B, SGCD, MYH7B, CHD3, MTRFR, EMILIN1, XBP1, NT5C2, LRRC37A2, RANGAP1, AS3MT, CNNM2, GIP, MAPT, TTLL6, EFL1, MCM9, MPHOSPH9, OGFOD2, LIN28B, WBP1L, ZNRF3, ASF1A, C12orf43, TMEM214, REEP3, ARL17B, PITPNM2, TRPC4AP, GID4, CPEB1, CGREF1, KANSL1, SCML4, FMNL2, SPPL2C, KCNAB3, KMT5A, AFF1, DRC3, ANKRD44, ABCB1
Column: 41398_2025_3305_MOESM2_ESM.xlsx-Table_S9-Table_S9_Genes_mapped_to_lead_SNPs_jointly_associated_with_bioavailable_testosterone_and_schizophrenia_at_conjFDR_0_05

Genes (79): WBP1L, MYO15A, SCML4, MTRFR, REEP3, DRC3, MYH7B, TOM1L2, LRRC37A2, NSF, AFF1, MSL2, RANGAP1, TRPC4AP, KHK, LIN28B, TMEM214, CGREF1, ARL17A, MCM9, ARID1B, MAD1L1, ZNRF3, ANKRD44, GIP, RILPL2, ABCB1, STH, BARHL2, AGBL5, DPYSL5, GID4, HSPD1, MPHOSPH9, ATPAF2, EDEM2, ABCB9, RERE, CHD3, PITPNM2, TCF4, KCNAB3, FMNL2, RABEP1, MAPT, C12orf43, FAM184A, CHEK2, HNF1A, TTLL6, CRHR1, EMILIN1, ZC3H7B, ASF1A, WNT3, NT5C2, SRGAP3, HSPE1-MOB4, SAXO2, NUP88, KANSL1, XBP1, ARL6IP4, AS3MT, MAPRE3, MOB4, CNNM2, OGFOD2, UBE2Z, HSCB, ARL17B, SGCD, CPEB1, RBMS3, THUMPD3, ZNF536, SPPL2C, KMT5A, PLCL1
Column: 41398_2025_3305_MOESM2_ESM.xlsx-Table_S9-Unnamed_1

Genes (80): CGREF1, ARL17A, KMT5A, CHD3, FNDC3A, HNF1A, CNNM2, THUMPD3, TRPC4AP, ZNF536, CHEK2, MAD1L1, ABCB9, ZC3H7B, NSF, ABCB1, NUP88, HSPD1, TTLL6, KCNAB3, SCML4, SRGAP3, MAPT, SPPL2C, DRC3, BARHL2, MOB4, ARL6IP4, ASF1A, GIP, RABEP1, REEP3, OGFOD2, MAPRE3, STH, MYO15A, WBP1L, XBP1, AGBL5, SGCD, FMNL2, CPEB1, EDEM2, RERE, TMEM214, NT5C2, AS3MT, DPYSL5, ARL17B, PLCL1, UBE2Z, LIN28B, RANGAP1, HSCB, KANSL1, MTRFR, CRHR1, TOM1L2, MYH7B, TCF4, KHK, LRRC37A2, SAXO2, FAM184A, RBMS3, ARID1B, ATPAF2, EMILIN1, PITPNM2, MPHOSPH9, HSPE1-MOB4, GID4, C12orf43, AFF1, WNT3, MSL2, RILPL2, ANKRD44, MCM9, ZNRF3
Column: 41398_2025_3305_MOESM2_ESM.xlsx-Table_S9-Unnamed_8

Genes (9): CKMT1A, KLC1, PRMT6, ELL3, SERF2, TP53BP1, STRC, PPP1R13B, PDIA3
Column: 41398_2025_3305_MOESM2_ESM.xlsx-Table_S10-Table_S10_Genes_mapped_to_lead_SNPs_jointly_associated_with_estradiol_and_schizophrenia_at_conjFDR_0_05_Males_only; 41398_2025_3305_MOESM2_ESM.xlsx-Table_S10-Unnamed_1

Genes (10): ELL3, TP53BP1, PRMT6, STRC, PDIA3, KLC1, FNDC3A, CKMT1A, PPP1R13B, SERF2
Column: 41398_2025_3305_MOESM2_ESM.xlsx-Table_S10-Unnamed_8

Paper: PMC11914697
